Source: Rummagene, which extracts columns of genes from supplementary tables. Genes are given as human symbols even where the study used another organism, and not in the table's order.

Genes (48): ABCA12, ABCC2, ABCC9, ABCG5, AIFM1, AKR7A2, ANO4, AQP4, ARHGAP20, ARRB2, BLVRA, C9orf72, CAMK4, CDH13, CEBPD, CELF1, CFL1, CLOCK, CLVS1, CUBN, EPHX1, HOMER1, HSPA4, ITGAV, LMTK2, MAPKAPK5, MFN2, MMEL1, MSI2, MSRB2, NEU1, PIEZO1, PTPN5, RFC3, RTN4R, SGMS1, SHARPIN, SIDT2, SLC2A3, SLC44A5, SLC8A3, SLC9A9, SUCLG2, SULT2A1, SYT11, TOMM40L, TP53BP2, TPH2
Column: pi-2025-0101-Supplementary-Material.pdf-45-KCNIP3

Genes (49): RAB3A, RAB3GAP1, RAB6A, RAB7A, RABEP1, RABEPK, RABGAP1, RAC1, RAD1, RAD23B, RAD51AP1, RAD51C, RAF1, RALA, RALB, RALBP1, RALGDS, RALGPS1, RALY, RAMP1, RANBP2, RANBP3, RANBP9, RANGAP1, RAP1GDS1, RAPGEF4, RAPGEFL1, RARB, RARRES2, RASA4, RASAL1, RASGRP2, RASGRP3, RASL12, RB1CC1, RBBP5, RBBP6, RBBP7, RBCK1, RBL1, RBM10, RBM15, RBM3, RBM38, RBM4B, RBM6, RBM8A, RBMS1, RBMS2
Column: pi-2025-0101-Supplementary-Material.pdf-46-RAB31

Genes (47): ABHD14B, ANKRD34A, ARHGEF18, BLMH, CD72, CDKN1C, CLBA1, CLDN15, CRYAB, DNPH1, DRC10, ENY2, FAM171A1, FAM184A, FAM219B, FLCN, G3BP1, GPR65, H2BC5, HID1, KATNIP, KCNJ2, KIAA0319, KIAA0930, LIG1, LMOD1, MICAL3, MRPL22, NAP1L4, NDE1, NINJ1, PHF21A, PIAS4, PIGK, PLPP2, PMFBP1, PPP1R1A, RAF1, RGCC, RGS3, SLC4A2, SPR, TBCE, THBS2, TNIP1, XKR8, ZNF573
Column: pi-2025-0101-Supplementary-Material.pdf-46-PREB

Genes (48): ACSL4, ADAM12, ADAM9, ADRA2A, ADRB3, AHR, AHSG, AKAP8, ALB, ANXA8, AP3M1, APBB1IP, APOA2, APOA5, APOBEC2, APOC2, AR, ATF7, BCR, BICC1, CALHM3, CAMK2G, CAV3, CBLC, CCL8, CCNT1, CD14, CDX2, CECR2, CFB, CHRNA2, CHRNB4, CLCNKB, CNTF, COL11A1, CSN1S1, CTSG, CYP1A1, CYP2C19, CYP2C8, DSC1, EBF3, EGR2, ENTPD7, ERCC4, EVA1C, F11R, KANSL2
Column: pi-2025-0101-Supplementary-Material.pdf-46-ACAN

Genes (46): RBMX, RBMX2, RBPJ, RBPMS, RBX1, RC3H2, RCAN2, RCC1L, RCHY1, RCN2, RCOR1, RDH11, REC8, RECQL, REEP2, REEP5, REG3A, RELA, REM1, REN, REPIN1, RER1, REST, RFC5, RFNG, RFX4, RFX5, RGN, RGS12, RGS14, RGS16, RGS2, RGS20, RGS4, RGS7, RGS9, RHBDD3, RHOBTB3, RHOQ, RIDA, RIMS2, RIN3, RIPOR2, RIT2, RLN1, RNASE4
Column: pi-2025-0101-Supplementary-Material.pdf-47-RBMS3

Genes (49): ABCC10, ACTN4, AK4, APOD, ATF1, C2orf68, CARHSP1, CDIP1, CIC, CTH, DNAAF5, DNAJB6, DUS4L, EBLN2, EMSY, FANCC, GAREM1, GLDC, H2BC12, HSPB1, JADE3, KEAP1, KLF13, MEPCE, MPPED1, MPPED2, MT1F, MT2A, NDUFA1, NPY, NREP, PDIA4, PHC2, PHF10, PLEC, PLEKHB1, PPFIBP2, PSRC1, RAB29, RAMP1, RELA, REPIN1, SAFB2, SIRT2, SLC38A2, SLC6A12, SPP1, SZRD1, TRABD
Column: pi-2025-0101-Supplementary-Material.pdf-47-IKBKB

Genes (42): ARID5B, ATP6V0A4, FABP4, FBP1, FGL2, GALP, GBA1, GLP1R, GMEB1, GPD1, GRB7, GRIN3B, GSTZ1, GYS1, GYS2, HBG2, HK2, HMGCS1, HMGCS2, HMMR, HNF4A, HPSE2, HSD11B1, HSD11B2, HSPA1B, HSPA1L, IFFO1, IL4, IRF6, KIF11, KIF18B, LCK, LHB, LIPF, LPA, LPAR5, LTA, M6PR, MARCHF5, MC2R, MCM3AP, MICA
Column: pi-2025-0101-Supplementary-Material.pdf-47-FABP2

Genes (49): RNASET2, RNF11, RNF14, RNF19A, RNF216, RNF24, RNF38, RNF5, RNF6, RNF8, RNGTT, RNMT, RNPEPL1, RO60, ROBO1, ROCK1, ROCK2, ROS1, RP2, RPE, RPGRIP1, RPL10, RPL13, RPL13A, RPL14, RPL15, RPL18, RPL28, RPL31, RPL35A, RPL37A, RPL38, RPL39, RPL4, RPL5, RPL6, RPLP2, RPN2, RPP30, RPRM, RPS19, RPS21, RPS26, RPS28, RPS4X, RPS6KA1, RPS6KA5, RRAGA, RRAGC
Column: pi-2025-0101-Supplementary-Material.pdf-48-RNASEH2A

Genes (48): ABCG1, ADA, ADCY9, AK1, ARL1, ASMTL, BRD2, CLIP2, COBL, COLGALT1, CTNS, CXXC1, CYTH1, DHCR7, FBXW4, FCHO1, FLII, GRN, HMGB3, HNRNPH3, IFRD2, KANK2, KCNJ10, KLKB1, MAP3K11, MGAT1, MRAS, MRPL23, MTF1, POU2F1, QDPR, RAI14, RBM15B, RNF114, RPS6KA2, RUFY1, SIRT7, SLCO4A1, SNRK, SOX10, SPG21, TCIRG1, TIMCC, VPS37C, XBP1, YBX1, ZBTB16, ZMIZ2
Column: pi-2025-0101-Supplementary-Material.pdf-48-ANXA7

Genes (30): MT-ND2, MT-ND3, MT-ND4L, MT-ND5, MT-ND6, MTR, MYH13, MYH8, NAT1, NCOA2, NDST2, NEUROG3, NOS2, NR3C1, OLIG2, OTC, PAX4, PCGF5, PDCD11, PDE3B, PGBD1, PLA2G1B, PMVK, PNLIPRP1, POMT1, PPM1H, PPP1R3A, PPP1R3C, PRKAB2, TMPRSS15
Column: pi-2025-0101-Supplementary-Material.pdf-48-MINPP1

Genes (48): RRBP1, RREB1, RSF1, RSU1, RTL8A, RTL8C, RTN1, RTN2, RTN3, RTN4, RUFY1, RUNDC3A, RUNX1T1, RUNX2, RUSC1, RXRB, RXRG, RXYLT1, RYBP, RYK, RYR3, S100A1, S100A11, S100A12, S100A4, S100A6, S100B, S1PR1, SACS, SAE1, SALL2, SAMM50, SAP18, SAP25, SAP30, SAP30BP, SART1, SAT1, SAV1, SC5D, SCAF4, SCAMP1, SCAMP2, SCAMP3, SCAPER, SCARB1, SCCPDH, SCFD1
Column: pi-2025-0101-Supplementary-Material.pdf-49-RRAGD

Genes (49): ACIN1, ACSL1, AKR1C3, ALDH5A1, B3GAT1, BIRC3, BOK, CAPN1, CD22, CDK18, CENPB, COL18A1, CSF1R, DMPK, DOCK6, ELK1, FAM193A, FOXO4, H2AX, ILK, IRF9, KLK6, LAT2, LLGL2, LOXL2, LRRC32, LSM14A, LSS, MKRN2, MLXIP, MORC2, N4BP2L1, PGS1, PHLDA3, PHLPP1, PLPP1, PMM1, PPP1R2, RAD54L2, RXRA, SERTAD3, SLTM, SOX13, STAB1, TERF2, TF, TRAK2, UNC119, WAC
Column: pi-2025-0101-Supplementary-Material.pdf-49-AZGP1

Genes (48): A4GNT, AAR2, AATF, ABCB6, ABCD4, ABCE1, CCDC134, EPC2, HACD1, HNF1B, HPCAL1, LMTK1, PYY, RFTN1, RPS15, SERPINF2, SFRP5, SGPP1, SH3PXD2A, SLC2A2, SLIT1, SMAD3, SNCAIP, SORCS2, SOS1, SYN3, TANC2, TANK, TAP2, TAPBPL, TGM4, TLL2, TM4SF5, TMC5, TMED8, TMEM132C, TNFRSF4, TNFRSF8, TNMD, TP63, TSPAN15, UBD, UBE2I, UCP2, VCL, VPS26A, WNT8B, ZWINT
Column: pi-2025-0101-Supplementary-Material.pdf-49-PSMB9

Genes (49): SCG5, SCHIP1, SCLY, SCN1A, SCN2A, SCN3A, SCN3B, SCP2, SCRG1, SCRIB, SDHA, SDHB, SDHC, SDHD, SEC11A, SEC13, SEC14L2, SEC22A, SEC23B, SEC23IP, SEC24A, SEC24C, SEC31A, SEC61A2, SEC62, SEC63, SECTM1, SELENOF, SELENOP, SELENOT, SELL, SEM1, SEMA3B, SEMA3C, SEMA3F, SEMA4C, SEMA4F, SEMA4G, SENP3, SEPHS1, SEPTIN2, SEPTIN6, SEPTIN9, SERGEF, SERINC3, SERPINA3, SERPINA4, SERPINB4, SERPING1
Column: pi-2025-0101-Supplementary-Material.pdf-50-SCG3

Genes (48): ACADSB, APP, B3GALNT1, BRD9, CDC20, CES2, DDX39A, DNAAF11, EXOSC7, FTL, FZD2, GATAD2A, GJC2, IFT27, LHFPL2, ME2, MOXD1, MYL5, MYO9B, NIPSNAP1, PCBP3, PEX16, PLEKHM1, PNPLA6, POGK, PPP2R2B, RAB40C, RANBP1, RBM38, RHEB, RIDA, SART1, SCD, SEMA3F, SMAD4, SMARCC2, SMG5, SPOP, TMEM126B, TNFRSF10B, TPK1, TREM2, TTC13, UBE2H, WBP4, ZNF358, ZNF609, ZNF672
Column: pi-2025-0101-Supplementary-Material.pdf-50-ALDH1A1

Genes (49): ACADS, ACAT1, ACOX3, ACRV1, ACSL3, ACTR3, ACTR8, ACVR1B, ADAM21, ADAMDEC1, ADAMTS2, ADCY2, ADCY3, ADCY7, ADGRB2, ADGRB3, ADGRG1, ADGRG2, ADH5, AFM, AGFG2, AGO1, AGPAT2, AHCTF1, AK2, AKAP1, AKAP12, AKAP13, AKT3, ALDH1A2, ALDH3A2, ALG8, ALMS1, AMBRA1, AMFR, AMPD3, AMY1A, ANAPC2, ANGPTL2, ANOS1, ANXA11, AP1B1, AP5S1, APAF1, APC2, APEX2, APOL2, APTX, AQP6
Column: pi-2025-0101-Supplementary-Material.pdf-50-ABTB2

Genes (49): SERPINI2, SERTAD2, SERTAD3, SET, SETD2, SEZ6L, SF3A2, SF3A3, SF3B3, SFN, SFPQ, SFRP1, SFRP4, SFSWAP, SFTPC, SFXN3, SGK1, SGK2, SGPL1, SGTA, SH3BGRL, SH3BP2, SH3GLB2, SH3YL1, SHANK1, SHANK2, SHC1, SHC3, SHMT2, SINHCAF, SIRT2, SIRT3, SIRT6, SIRT7, SKAP2, SKIC8, SLAMF1, SLC11A1, SLC12A3, SLC12A5, SLC12A7, SLC12A9, SLC13A1, SLC14A1, SLC19A1, SLC1A1, SLC1A4, SLC1A7, SLC22A14
Column: pi-2025-0101-Supplementary-Material.pdf-51-SERPINI1

Genes (49): ACVR2B, AKR1C2, AUP1, AXIN1, C1QA, C3, CBR4, CDK2AP2, CHST12, CNKSR1, CYP2E1, DENND4B, FRAT2, GNA11, GYPC, H1-10, HLTF, IFIT3, KIF1B, KLHDC4, LAPTM5, LASP1, MED1, MED12, MMRN2, NFIB, PAN2, PCOLCE, PGLS, PHYH, PLOD1, PSEN2, R3HCC1L, RFPL2, ROR1, RPLP1, RRAGC, RSAD1, RTF1, SESN1, SHISAL1, SIX5, SPART, SQOR, TENT5A, TGFB3, TOE1, YJU2, ZNF318
Column: pi-2025-0101-Supplementary-Material.pdf-51-BCL2L1

Genes (48): ARCN1, ARF1, ARF4, ARFGAP1, ARFGEF2, ARHGAP1, ARHGAP6, ARHGEF15, ARHGEF16, ARHGEF3, ARHGEF4, ARID1A, ARIH2, ARL4C, ARMC8, ARMCX1, ARPC1B, ARPC3, ARPC5, ASAH1, ASAP3, ASB1, ASB9, ASF1A, ATF6, ATG14, ATG2A, ATG2B, ATG3, ATG4B, ATIC, ATP2A3, ATP2C1, ATP5F1E, ATP5MC2, ATP6V1H, ATP7A, ATP8B1, ATRX, AUH, AXIN2, B3GALT2, B4GALT2, BAG2, BAG5, BAZ2A, BAZ2B, BCAP29
Column: pi-2025-0101-Supplementary-Material.pdf-51-ARAP2

Genes (49): SLC25A11, SLC25A12, SLC25A14, SLC25A21, SLC25A3, SLC25A31, SLC25A32, SLC25A4, SLC25A40, SLC25A5, SLC25A6, SLC26A2, SLC29A2, SLC2A1, SLC2A13, SLC2A4RG, SLC2A9, SLC30A9, SLC33A1, SLC35A1, SLC35A2, SLC35A3, SLC35B1, SLC35C1, SLC35F2, SLC38A1, SLC4A3, SLC4A4, SLC4A7, SLC6A1, SLC6A8, SLC7A5, SLC7A6, SLC9A6, SLCO1C1, SLCO3A1, SLIT2, SLK, SMAD1, SMAD2, SMAD4, SMAD5, SMAP1, SMARCA2, SMARCC1, SMARCC2, SMARCD1, SMC1A, SMC4
Column: pi-2025-0101-Supplementary-Material.pdf-52-SLC25A1

Genes (49): AKAP8L, ANKRD11, ARHGAP22, BRD3, BRPF1, BTRC, COX7A2L, DDX23, DDX51, EVA1B, FDXR, FHL1, GFOD1, GTPBP4, HAPLN2, IER3, INTS15, KMT5A, LAMP1, LIPE, MECOM, METRN, MT1G, NIPSNAP2, NME3, NRIP2, NUDT18, PBX3, PEX7, POLE3, RAB8A, RFC1, RNASET2, RPS19, RPS21, SEM1, SETBP1, SLC7A8, SNRPF, SQSTM1, STK11, TCOF1, TEP1, TM2D1, TPD52L2, UBIAD1, ZNF264, ZNF282, ZNF692
Column: pi-2025-0101-Supplementary-Material.pdf-52-ATP6V0E1

Genes (49): BCL7B, BECN2, BET1, BFAR, BGLAP, BID, BIN3, BIRC2, BLZF1, BNIP3L, BRAF, BRD1, BRS3, BTG2, BTG3, BTN3A3, BTNL3, C17orf75, C5, C6orf120, C7, CA1, CACNA1C, CACNA1F, CACNA1S, CACYBP, CALM2, CALM3, CALML3, CALML6, CAPN15, CAPN3, CAPNS2, CASK, CASP8AP2, CASP9, CBFA2T3, CBLB, CCDC22, CCDC59, CCDC6, CCDC69, CCL18, CCL7, CCND2, CCND3, CCNG2, CCNH, CCNI
Column: pi-2025-0101-Supplementary-Material.pdf-52-BCL11B

Genes (47): SMYD2, SNAI2, SNAP25, SNAPC1, SNAPC2, SNAPC5, SNCA, SNCG, SNED1, SNN, SNRK, SNRNP27, SNRNP35, SNRNP70, SNRPA1, SNRPD2, SNRPN, SNTA1, SNTG1, SNU13, SNX10, SNX11, SNX16, SNX3, SNX4, SNX6, SOAT1, SOCS2, SOD2, SON, SORBS1, SORBS2, SORCS3, SORD, SORL1, SOX12, SOX13, SOX2, SOX9, SP1, SP100, SP110, SP3, SPAG1, SPAG6, SPAG9, SPARC
Column: pi-2025-0101-Supplementary-Material.pdf-53-SMOX

Genes (49): ABCA1, AHSA1, ATP1B3, CFD, CLCN7, CLDND1, CNOT2, DNM2, DUS2, EHD1, EPB41L4B, FBLN1, FRMD8, FUS, GABRA2, GDF10, GLUD2, HEBP1, HPS6, HSPA14, IL10RB, ITGB1, MBTD1, MSL2, MYRF, P4HB, PER2, PMPCB, PPM1B, PPP1CC, RPS27, SGF29, SIRT1, SLC6A8, SMG6, SPHK2, TAF4, TFB1M, THUMPD1, TMEM184B, TOP3B, TRAF2, TRPC1, VASH1, VWA1, ZBTB17, ZNF148, ZNF510, ZSWIM8
Column: pi-2025-0101-Supplementary-Material.pdf-53-GRB10

Genes (49): CCPG1, CCR10, CCZ1, CD164, CD1D, CD37, CD59, CD86, CDC16, CDC25B, CDC5L, CDC6, CDH11, CDH4, CDK11B, CDK12, CDK13, CDK14, CDK16, CDK2, CDKN2C, CDO1, CDR2L, CDS2, CEPT1, CFHR2, CHD2, CHFR, CHMP1A, CHP2, CHRDL1, CHRNA10, CHUK, CIZ1, CKAP4, CKMT1B, CKS2, CLASP2, CLDN10, CLDN18, CLEC2B, CLEC4M, CLEC7A, CLIC2, CLIP1, CLN3, CMKLR2, CNNM1, CNP
Column: pi-2025-0101-Supplementary-Material.pdf-53-CCNL1

Genes (44): COA3, COG4, COL4A1, COL4A3, COL6A3, COL7A1, COL8A2, COLGALT2, COMMD3, COPA, COPB1, COQ7, COX4I2, COX6A2, COX7B2, COX8C, CPNE3, CPNE6, CPSF6, CPT1B, CPT2, CREB3, CRIM1, CRKL, CRYBG1, CRYZ, CSDE1, CSNK1A1L, CSNK2A1, CSNK2A3, CSNK2B, CSPG5, CSRP2, CTAGE1, CTDSPL, CTNNA1, CTNNBL1, CTRC, CTRL, CUL4A, CUL5, CUX1, CXCL14, CXCL2
Column: pi-2025-0101-Supplementary-Material.pdf-54-CNPY2

Genes (49): STK38L, STMN2, STMN3, STOM, STOML1, STS, STUB1, STX1A, STX5, STXBP1, STXBP5L, SUB1, SUCLA2, SULT4A1, SUMO1, SUMO2, SUMO3, SUN2, SUPT20H, SUPT4H1, SUPT7L, SUV39H2, SV2A, SV2B, SYCP2, SYF2, SYN1, SYN2, SYNC, SYNCRIP, SYNGR1, SYNGR3, SYNJ1, SYNM, SYT1, SYT5, TAC1, TACC1, TACC2, TACO1, TAF11, TAF15, TAF5, TAF9, TAFAZZIN, TAGLN, TAGLN3, TAOK1, TAOK2
Column: pi-2025-0101-Supplementary-Material.pdf-55-STK24

Genes (49): ACADVL, ANKS1A, BYSL, CAMTA2, CASKIN2, CNTN2, COASY, COL5A3, COX7A2, DCTN1, DLG4, DOP1A, ELOB, ENO3, FXR1, GAS6, GFUS, GSPT2, HLA-DMA, ISCA1, LHPP, MAN2A2, MANF, MECP2, MIF, NCAPD2, NCBP2, NFKBIE, NT5C2, NT5DC2, PALM, PAPOLA, PEX10, POMT2, RAB5A, RAPGEF1, RING1, RPL27A, SH2B3, SMTN, SNRPE, SPAG5, STARD8, TBC1D9, THADA, TRAPPC6A, U2SURP, UFSP2, VAMP8
Column: pi-2025-0101-Supplementary-Material.pdf-55-ATXN2

Genes (48): DAPK2, DAPK3, DARS1, DAZ1, DAZAP2, DBF4, DCAF7, DCLRE1C, DDIT3, DDOST, DDR1, DDX18, DDX21, DDX27, DDX42, DDX47, DDX5, DDX6, DEAF1, DEFA4, DEFB4A, DEGS1, DENND4A, DESI2, DGCR6, DHFR, DHODH, DHRS9, DIAPH2, DIMT1, DIP2A, DIRAS2, DIRAS3, DKK2, DKK4, DLG5, DLX4, DMC1, DMD, DMWD, DNAJB9, DNAJC4, DONSON, DPH1, DPH5, DSC3, DSE, DSP
Column: pi-2025-0101-Supplementary-Material.pdf-55-DAO

Genes (49): TAPBP, TARBP1, TAS2R16, TASOR, TASP1, TAT, TAX1BP3, TBC1D2, TBC1D5, TBCA, TBK1, TBL1X, TBPL1, TBX6, TBXA2R, TCEAL1, TCEAL2, TCERG1, TCF20, TCF3, TCF7, TCF7L1, TCF7L2, TCN2, TCOF1, TDP2, TENM1, TENT5A, TERF2IP, TES, TEX264, TF, TFAP2A, TFDP1, TFE3, TFEB, TFEC, TFRC, TGFB1, TGFB1I1, TGFB2, TGFBR3, TGIF1, TGIF2, TGM2, THOC1, THOC2, THOC5, THRA
Column: pi-2025-0101-Supplementary-Material.pdf-56-TAP1

Genes (49): ABCF2, ABCG4, ABHD14A, ARMC9, ATP6V1G2, BCAS3, BDKRB1, BOLA3, BSCL2, CANT1, CCDC14, CDIPT, CPLX2, DBNDD1, DDX41, ERBB2, FBXL15, GLI2, GPATCH2L, HCFC1R1, HCN2, IL12A, KLRD1, L1CAM, LAMTOR2, LEF1, LRIG3, MAST1, MIEN1, MPV17, NDUFA3, NDUFAF2, NDUFB11, POLR2I, PRRC1, RHCG, RTBDN, RTTN, SCO2, SH3BGRL3, SLC27A5, SLC4A3, STX1B, TMEM63C, TRAPPC1, TTC21B, TUBB4A, UBE2G1, VPS4A
Column: pi-2025-0101-Supplementary-Material.pdf-56-DNAJC3

Genes (49): DUSP5, DUSP6, DUSP9, DUT, DVL3, DYNC1I2, DYNC2LI1, DZIP1, ECI1, ECT2, EDN3, EDNRA, EEF1E1, EEF1G, EFNA3, EFNB2, EGLN2, EID1, EIF1B, EIF2B5, EIF2S3, EIF3B, EIF3D, EIF4B, ELAC1, ELF3, ELSPBP1, EMID1, EML2, ENOPH1, ENOSF1, ENTPD1, ENTREP1, EPCAM, EPHA7, EPHB2, EPRS1, EPS15, ERAL1, ERBB4, ERCC6, ERGIC2, ERLIN2, ERP44, ESD, ESS2, ETFA, ETV7, EVI2A
Column: pi-2025-0101-Supplementary-Material.pdf-56-DST

Genes (49): THYN1, TIGAR, TIMELESS, TIMM17A, TIMM23, TIMM44, TIPARP, TJAP1, TJP2, TLE3, TLE4, TLE5, TLK1, TLL1, TLR1, TM2D1, TM2D3, TM6SF1, TM7SF3, TMBIM1, TMBIM6, TMC6, TMCC2, TMED10, TMED2, TMEFF1, TMEM126B, TMEM147, TMEM14A, TMEM208, TMEM265, TMEM50A, TMOD1, TMPRSS3, TMSB10, TNC, TNF, TNFAIP3, TNFAIP8, TNFRSF10B, TNFRSF11B, TNFRSF1A, TNFRSF21, TNFRSF9, TNFSF10, TNIP1, TNN, TNPO1, TNPO3
Column: pi-2025-0101-Supplementary-Material.pdf-57-THY1

Genes (49): ACO2, BACC1, BBLN, DGKZ, DIAPH3, ECHS1, ECSIT, FDX2, FHL5, FKBP2, G6PD, GJC1, IFT88, KCNH3, KMT2C, LSM7, MAP1S, MEN1, MON1A, MRPS18A, MYEOV, N4BP2, NOC4L, NPAP1, NQO2, PDZD11, PLPP7, PPP2R2D, PRXL2B, PYROXD1, RBM22, RNASEK, RNF19A, SKP1, SLC2A6, SPTBN2, SPTBN4, STK11IP, TAOK1, TBL3, TMTC2, TSPYL2, TTC9B, UQCRQ, ZDHHC12, ZNF22, ZNF345, ZNF471, ZNF584
Column: pi-2025-0101-Supplementary-Material.pdf-57-TAF8

Genes (47): EXOSC2, EXOSC8, EZR, F2R, F8, F8A1, FA2H, FABP7, FAHD2A, FAM3A, FAM50A, FARS2, FBN1, FBN2, FBXL5, FBXO9, FCGR1A, FDFT1, FECH, FEZ1, FEZ2, FGFR1, FGFR3, FHIT, FICD, FKBP1B, FKBP3, FLOT2, FLRT2, FOXG1, FOXJ2, FRAT1, FSTL3, FTH1, FUT2, FZD1, FZD10, FZD3, FZD5, FZD6, FZD8, FZD9, FZR1, G6PC2, GAA, GABRQ, GADD45B
Column: pi-2025-0101-Supplementary-Material.pdf-57-EWSR1

Genes (47): TOB2, TOM1, TOMM20, TOMM70, TOP1, TOP3A, TOPORS, TOR1A, TOX, TOX3, TP53, TP53AIP1, TP53TG5, TPBG, TPD52, TPD52L1, TPD52L2, TPGS2, TPI1, TPMT, TPRA1, TPT1, TPTE, TRAF2, TRAK2, TRAM1, TREX1, TREX2, TRIB1, TRIB3, TRIM10, TRIM14, TRIM24, TRIM26, TRIM32, TRIM36, TRIM37, TRIM38, TRIM44, TRIM49, TRIM68, TRIOBP, TRIP10, TRIP4, TRMT11, TRMT1L, TRO
Column: pi-2025-0101-Supplementary-Material.pdf-58-TNS3

Genes (48): AGMAT, ANKS1B, ASXL2, BCKDHA, BLID, CACNA1B, CDK10, CEACAM21, CLPP, COMTD1, CTBP1, DAOA, DNAJC11, DOCK5, ENPP1, ERI3, FLAD1, FXYD6, HEATR9, HLX, KRTAP17-1, LRG1, LYSMD4, MAP7D1, MEFV, MRPS2, NAA38, NDUFS8, NPDC1, NTMT1, OTUB1, PARK7, PEX19, PSG2, R3HDM1, REEP6, RO60, SHMT2, SIDT1, SLC35F2, SLC35F3, SLCO1A2, SMPD2, SYF2, ZC3H7A, ZHX1, ZNF491, ZNF607
Column: pi-2025-0101-Supplementary-Material.pdf-58-HYLS1

Genes (49): GAGE1, GAK, GAL3ST1, GALC, GALNT1, GALNT10, GALNT6, GALNT8, GAMT, GAS1, GASK1B, GAST, GATA1, GCC1, GCFC2, GCH1, GCLC, GDF1, GDF9, GDNF, GFPT2, GGCX, GGPS1, GIMAP5, GIPC1, GJB1, GLRA3, GLS, GLT8D1, GMNN, GMPR2, GMPS, GNA14, GNAI3, GNAL, GNAO1, GNAQ, GNAZ, GNB1, GOLGA1, GOLGA3, GOLGA8A, GOLGB1, GORASP2, GOSR1, GOSR2, GPC5, GPM6A, GPR107
Column: pi-2025-0101-Supplementary-Material.pdf-58-GADD45GIP1

Genes (48): TRPS1, TRPV1, TRRAP, TSC22D4, TSG101, TSNAX, TSPAN13, TSPAN2, TSPAN3, TSPAN31, TSPAN32, TSPAN5, TSPAN6, TSPAN7, TSPO, TSPOAP1, TSPYL1, TSR3, TTBK1, TTBK2, TTC1, TTC3, TTF1, TTLL3, TTN, TUBA1A, TUBA1B, TUBA1C, TUBA3C, TUBA3D, TUBA3E, TUBA4A, TUBA8, TUBAL3, TUBB, TUBB1, TUBB2A, TUBB2B, TUBB3, TUBB4A, TUBB4B, TUBB6, TUBB8, TUBD1, TUBG2, TUFM, TULP3, TXLNA
Column: pi-2025-0101-Supplementary-Material.pdf-59-TRPC1

Genes (49): ABCC8, ACD, ADCK5, AGO3, ATOX1, ATP5MF, BAG6, BTBD2, CTSA, CYP46A1, DDT, EGFR, FAM170A, FBXO11, GPR19, GRIN1, HAS1, IL7, KLHL20, LBHD1, LYZ, MAD1L1, MPG, MRPL41, NUP107, QPCT, QRICH2, RAB3IL1, RASD2, RHOT2, RIPOR3, RNF150, SAXO6, SETX, SF3B2, SNAP47, SYCP3, TAFA5, TIMM29, TJP1, TMEM69, TMPRSS5, TRIM65, TXN, USP1, WASHC4, WIF1, ZFX, ZNF821
Column: pi-2025-0101-Supplementary-Material.pdf-59-SMC3

Genes (48): GPSM3, GPX3, GRIN2D, GRM6, GSTT2, GTF2A2, GTF2H1, GTF2H3, GTF2I, GTF3C2, GTPBP1, GTPBP3, GTPBP6, GTPBP8, GTSE1, GUSB, GYPB, H2AC18, H2AC7, H2AZ2, H2BC21, H3-3A, H3-3B, H4C8, HADH, HAO2, HAP1, HBA1, HBB, HBEGF, HELZ, HERC2, HEY1, HLA-B, HLA-DPA1, HLA-DRB4, HLA-E, HLA-G, HLCS, HMBS, HMCES, HMGCL, HMGN3, HMGN4, HMGXB4, HNRNPC, HNRNPD, HNRNPDL
Column: pi-2025-0101-Supplementary-Material.pdf-59-GPR83

Genes (48): TXNDC9, TXNIP, TYK2, TYMP, U2AF2, UAP1, UBA3, UBAP2, UBC, UBE2A, UBE2B, UBE2C, UBE2D3, UBE2D4, UBE2E3, UBE2G1, UBE2L3, UBE2M, UBE2N, UBE2V1, UBE3B, UBFD1, UBL3, UBL5, UBN1, UBP1, UBXN1, UBXN4, UCHL1, UCHL3, UCN, UGCG, UGGT2, UGP2, UGT1A10, ULK1, ULK2, UNG, UPF1, UPF3A, UQCC1, UQCR10, UQCR11, UQCRB, UQCRC1, UQCRC2, UQCRFS1, UQCRH
Column: pi-2025-0101-Supplementary-Material.pdf-60-TXN

Genes (47): ABHD8, AHCYL1, ANKRD9, ARHGAP15, B2M, CASC3, CD48, CEP104, CEP170B, CHAC1, CLCA4, CORO2A, CTCF, DACH2, DUS1L, ENAH, FBXO16, HMGA1, IFT122, INKA2, MAP3K12, MCOLN1, MXD4, NMRAL1, PGAM1, PLCXD1, PLEKHG5, REEP2, RIMKLA, RNF126, SATB1, SHFL, SLC38A7, SLC39A4, TAFA1, TRIM6, TTC9C, UFC1, UGT8, UPK1A, VPS13C, WDR86, YIPF3, ZNF107, ZNF329, ZNF407, ZNF816
Column: pi-2025-0101-Supplementary-Material.pdf-60-IQUB

Genes (49): HNRNPM, HNRNPR, HOPX, HOXB5, HOXC4, HS1BP3, HS2ST1, HSD17B12, HSF2, HSPA4L, HSPB2, HSPBAP1, HSPD1, HSPE1, HTATIP2, HTN1, HTR1E, IDH2, IDS, IFIT1, IFIT5, IFITM1, IFNA5, IFNA7, IFNGR2, IFRD1, IFT25, IGSF6, IKZF4, IL11, IL13RA1, IL22RA1, ILF3, ILKAP, ING2, ING3, ING4, INPP1, INPP5K, IPO7, IRS4, ISLR, ITGA1, ITGB4, ITIH4, ITM2C, ITPKC, ITPR3, KLHL27
Column: pi-2025-0101-Supplementary-Material.pdf-60-HNRNPK

Genes (49): UQCRQ, UROD, UROS, USE1, USF2, USH1C, USO1, USP1, USP10, USP13, USP14, USP15, USP19, USP22, USP25, USP3, USP33, USP4, USP47, USP48, USP6, USP7, USP9X, USP9Y, USPL1, UST, UTP14C, UTP18, UTP25, UVRAG, UXS1, VAMP1, VAMP2, VAMP3, VAMP7, VARS1, VAT1, VBP1, VCAM1, VCAN, VCP, VDAC1, VDAC2, VDAC3, VEGFA, VEGFB, VEGFC, VEZF1, VGLL4
Column: pi-2025-0101-Supplementary-Material.pdf-61-UQCRHL

Genes (49): ABCC4, CACNA1A, COL24A1, CYB561, CYP8B1, DCXR, DNAH9, DPM3, DPY19L2, DRAP1, EIF5A, GPC1, GPM6B, GRINA, KIR2DL5A, KLC2, KRT74, LILRA5, LZIC, MICU3, MYOF, NDUFS6, OLFM4, PARD6B, PCM1, PPM1F, PPP2R5B, PRUNE2, RAB4B, RHOU, RIC8A, RNF111, RTP4, SNTB1, SNX32, SP2, SWT1, TCEAL4, THEM6, TUBB1, TUFM, UEVLD, USP53, XKR4, ZC3H3, ZFP69B, ZNF48, ZNF57, ZNF704
Column: pi-2025-0101-Supplementary-Material.pdf-61-FAM219A

Genes (48): JAK2, JAK3, JPH3, JPT2, JRK, JUND, KBTBD2, KCND2, KCNJ14, KCNK3, KCNK5, KCNN2, KDELR2, KDM2A, KDM3A, KDM5A, KDM6A, KHDRBS1, KHSRP, KIF14, KIF2A, KIF5A, KIT, KLC3, KLC4, KLF1, KLF7, KLF9, KLK13, KPNB1, LAMTOR5, LAPTM4B, LARP4, LATS1, LGALS14, LGALS9, LGR5, LHX2, LHX3, LILRA2, LIMD1, LIPG, LMBR1L, LONP1, LRCH4, LRP1B, LRP5, LRRFIP1
Column: pi-2025-0101-Supplementary-Material.pdf-61-JADE1

Genes (49): VLDLR, VMP1, VPS11, VPS33B, VPS41, VRK2, VRK3, VSNL1, VWF, WAS, WASF1, WASF2, WASHC3, WBP11, WBP4, WDHD1, WDR12, WDR45, WDR6, WDR7, WFDC1, WFDC2, WFS1, WHRN, WIF1, WIPF2, WIPI1, WIPI2, WNK1, WNT1, WNT10A, WNT10B, WNT11, WNT16, WNT2, WNT2B, WNT3, WNT3A, WNT4, WNT5A, WNT5B, WNT6, WNT7A, WNT7B, WRN, WWC3, WWOX, WWP2, WWTR1
Column: pi-2025-0101-Supplementary-Material.pdf-62-VIP

Genes (48): AASDH, ABAT, AHNAK, AP3S2, ARHGAP45, B3GALNT2, B3GNT5, CBFB, CCHCR1, COPZ1, CYP20A1, EIF2B1, FAM91A1, FNIP1, FTHL17, GNRH1, GPRASP2, HSPBP1, LRRC73, LRWD1, LYST, MAP6, MPL, MRPL36, MRPL55, NAT9, PARD3B, PIGQ, PRRG4, PTBP3, S100B, SF3B5, SFRP1, SNX5, SOCS6, SPATA6, TBX10, TMEM184C, TMEM39A, TNNT1, TRIM17, TTI1, TUBA1A, YBX2, ZBTB48, ZNF268, ZNF408, ZNF579
Column: pi-2025-0101-Supplementary-Material.pdf-62-ERAP1

Genes (47): LRRN3, LSM5, LTBP2, LTN1, LUC7L2, LXN, LYN, LZTR1, LZTS1, MAB21L2, MACROD1, MACROH2A1, MADCAM1, MAF, MAFG, MAGEB2, MALT1, MAN1A1, MAN1B1, MAP2K3, MAP2K7, MAP3K14, MAP4K3, MAP7, MAPK12, MARCHF6, MARS1, MAST2, MATR3, MAX, MAZ, MB, MBD3, MCCC1, MCCC2, MCL1, ME1, MED13, MED17, MED22, MED24, MED6, MEMO1, METTL13, METTL5, MFAP1, MGA
Column: pi-2025-0101-Supplementary-Material.pdf-62-LRRFIP2

Genes (48): XK, XPO7, YES1, YIPF3, YME1L1, YPEL5, YWHAB, YWHAH, YWHAZ, YY1, ZBTB10, ZBTB16, ZBTB17, ZBTB20, ZBTB35, ZC3H15, ZC3H4, ZC3H7B, ZC3HAV1, ZDHHC11, ZFAND3, ZFHX3, ZFHX4, ZFP36, ZFP36L1, ZFP36L2, ZFPL1, ZFR, ZFTRAF1, ZHX3, ZIC1, ZMAT3, ZMIZ1, ZMYM2, ZMYM4, ZMYM5, ZNF12, ZNF133, ZNF136, ZNF142, ZNF148, ZNF160, ZNF175, ZNF180, ZNF184, ZNF195, ZNF202, ZNF207
Column: pi-2025-0101-Supplementary-Material.pdf-63-XBP1

Genes (49): AARS2, ARSA, BCOR, CALHM5, CLEC2D, ESCO1, FBXO32, FMO3, GALNT16, GCAT, GLG1, GOLT1A, H3C12, HJV, IFNG, KCTD7, LAMA2, LRP6, MYL6B, NTAN1, OAZ3, PDE5A, PLA2G3, PRMT7, PRXL2C, RAD9B, RBM41, RBM4B, RFXAP, RGS7BP, RNASE4, RNF186, RPL36, RREB1, RYBP, SGPP2, SH2D1A, SLC22A5, SLC7A2, SMAP1, STARD7, TCN1, TIGD3, TMEM222, TMUB2, TSPYL1, TUT7, WDR46, ZNF213
Column: pi-2025-0101-Supplementary-Material.pdf-63-NSUN6

Genes (28): ZNF232, ZNF236, ZNF24, ZNF253, ZNF254, ZNF264, ZNF268, ZNF274, ZNF277, ZNF32, ZNF337, ZNF350, ZNF358, ZNF410, ZNF43, ZNF444, ZNF473, ZNF514, ZNF544, ZNF7, ZNF706, ZNF75D, ZNF83, ZNF84, ZNHIT3, ZP3, ZRSR2, ZW10
Column: pi-2025-0101-Supplementary-Material.pdf-64-ZNF211

Genes (28): ALDOC, ASB3, C18orf54, CCDC24, CSF2RB, FBXO44, GDAP2, IFI44, MRPS24, MSRA, NHP2, NUDC, PARD6A, PDE1C, POLR2L, PRKCH, S100A10, TMEM161A, TOP6BL, TRMT1, UACA, VWA3B, WDR24, YDJC, ZBTB43, ZNF438, ZNF574, ZZEF1
Column: pi-2025-0101-Supplementary-Material.pdf-64-PHACTR4

Genes (21): MLANA, MMD, MMP16, MNDA, MOB1A, MOB4, MOCOS, MPHOSPH8, MPST, MR1, MRC2, MRGBP, MRPL19, MRPL20, MRPL57, MRPS10, MRPS28, MSH4, MT-CO1, MTA1, MTERF3
Column: pi-2025-0101-Supplementary-Material.pdf-64-MIR769

Genes (35): S100A5, S100A7, S100A9, SAA1, SAA2, SAP30L, SAR1B, SCGN, SCIMP, SCRN1, SEMA3A, SEPTIN1, SEPTIN7, SERPINE2, SESN2, SH2B1, SH3GLB1, SHBG, SHE, SIGLEC14, SLC10A2, SLC10A4, SLC18A2, SLC1A2, SLC24A4, SLC25A27, SLC28A1, SLC2A12, SLC2A8, SLC30A1, SLC30A10, SLC30A4, SLC30A6, SLC30A8, SLC31A1
Column: pi-2025-0101-Supplementary-Material.pdf-66-RUBCN

Paper: PMC12198892 (part 3 of 3)
